Gene lists read by software from the paper's tables and supplementary files (Rummagene). Names were converted to human gene symbols, whatever the organism studied; row order is not kept.

Genes (58): LRRC71, FAM171A2, MTSS2, CBX4, VWA1, OR4F3, HOXB6, CETP, FRG2C, SNX19, TPST1, NWD1, CCNI2, ZNF875, LGALSL, KCNJ8, HOXB7, CADPS2, PRICKLE2, ACSL5, AEBP2, CSRP3, FOXI2, IGSF9B, HEYL, TPM1, TES, DMTN, ARHGAP22, TTYH3, ADRA2A, RAB3IP, TRIP6, WWC1, B4GALNT1, EHF, INSC, SERPINA3, ELK3, DDO, TOM1L1, ADAMTS6, SOX18, KCNAB3, LRAT, RCAN1, EVI5L, GRM2, SLC6A15, IGF2BP2, SELENOM, CMYA5, ABCC4, TRAF3IP2, NMNAT3, SAPCD1, ICAM5, ABI3BP
Column: srep28657-s2.xls-Table_1-Unnamed_8
Caption: Supplementary Information

Genes (83): TBX15, BCL2L10, IGF2BP2, SPMIP8, SLC6A15, ATP4B, MTSS2, MTNR1B, LRAT, TRIP6, SNX19, FAM171A2, CMYA5, KIAA0825, ASL, CR1L, TTYH3, ATOH8, VWA1, EHF, ENO2, CPLX2, ZMYND8, PHLDB2, NWD1, RCAN1, ADAMTS6, COL11A2, AEBP2, KIF19, DDO, TCEAL5, CSRP3, SELENOM, SOX18, SERPINA3, CRB2, ZFYVE21, CCNI2, RAB3IP, LGALSL, TRAF3IP2, SERP2, CCN5, ICAM5, NTF3, CHST3, KCNAB3, RND3, XTBD1, HIVEP3, CCDC102B, TET1, AKAP8L, SOX10, PRDM10, CADPS2, ADCY4, ARHGAP22, KCNJ8, PRICKLE2, IL7, FAM135B, H2AC25, UNC93B1, ADRA2A, DMBX1, LMNA, HOXB7, CREBBP, COL17A1, CYP1B1, MFAP2, SCX, IL16, IGF2BP3, ZNF875, ECEL1, HOXB6, ITGA2B, CBFA2T3, CRTC1, NKX2-3
Column: srep28657-s2.xls-Table_5-Unnamed_3
Caption: Supplementary Information

Genes (33): RAB3IP, EHF, HOXB6, RCAN1, CADPS2, TTYH3, SERPINA3, SOX18, MTSS2, TRAF3IP2, PRICKLE2, VWA1, SELENOM, HOXB7, ADRA2A, ADAMTS6, SLC6A15, FAM171A2, CCNI2, NWD1, DDO, IGF2BP2, AEBP2, LRAT, KCNAB3, KCNJ8, ICAM5, LGALSL, ARHGAP22, ZNF875, TRIP6, CSRP3, SNX19
Column: srep28657-s2.xls-Table_6-Unnamed_3
Caption: Supplementary Information

Genes (13): TEKTL1, PNMA8B, AKAP8L, HOXB7, TRIM39, IQCE, AZU1, LTA, KRT7, TNF, NWD1, CCN5, SPMIP8
Column: srep28657-s2.xls-Table_7-Pubertal_age_-_Top_20_differentially_methylated_regions_from_DMRCate_analysis_of_boys_and_girls_collectively
Caption: Supplementary Information

Paper: PMC4923870
